Paper: PMC12087459
Source: Rummagene, which extracts columns of genes from supplementary tables. Genes are given as human symbols even where the study used another organism, and not in the table's order.

Column: NIHMS2077251-supplement-SI.docx-1-Unnamed_0
Genes (12): AKT1, CAMK4, CHEK1, DAPK1, FGFR1, IRAK4, JAK3, LCK, MINK1, PAK1, ROCK1, SYK
